Paper: PMC6759489
Source: Rummagene, which extracts columns of genes from supplementary tables. Genes are given as human symbols even where the study used another organism, and not in the table's order.

Column: epih-41-e2019034.nxml--Nearby_gene
Caption: **Table 1**  Associations of individual genetic instruments for serum bilirubin levels with IHD riskp-valueTRPM8USP40ATG16L1SLCO1B1SLCO1B3
Genes (5): SLCO1B3, SLCO1B1, ATG16L1, TRPM8, USP40
